Paper: PMC13378373
Source: Rummagene, which extracts columns of genes from supplementary tables. Genes are given as human symbols even where the study used another organism, and not in the table's order.

Column: mmc7.xlsx-Table_S7-Unnamed_9
Genes (716): ABCA13, ABCC2, ABHD12, ABHD2, ABHD5, ABL1, ABLIM3, ACKR3, ACOT7, ACOX2, ACSL3, ACVR1, ADAMTS15, ADARB1, ADCK1, ADD2, ADIG, ADNP, ADRB1, ADSS1, AFAP1L1, AGPAT4, AHNAK2, AIG1, AKAP1, AKAP6, AKR1C2, ALDH1A2, ALDH4A1, ALPK3, ALX4, AMOTL1, AMPD3, ANAPC4, ANAPC7, ANGPT4, ANK1, ANKRD53, ANKS6, ANXA2, AP1S2, APTX, AQP1, AQP9, ARAP2, ARHGAP10, ARHGAP8, ARHGEF10L, ARHGEF17, ARHGEF3, ARHGEF7, ARL4D, ARMC9, ASAP2, ASB13, ASCC1, ASIC1, ATG4B, ATP1A2, ATP5PO, ATP9A, AVPR1B, BACE1, BCAR3, BCL2, BCL2L1, BCL7B, BHLHE41, BICD2, BIN1, BLK, BMAL1, BMP1, C11orf87, C19orf38, C1QL2, C1S, C3orf22, CABYR, CACNA1C, CACNB2, CALHM2, CAMK2B, CAMK2D, CAPG, CARD14, CASP7, CBFA2T2, CCDC197, CCDC42, CCDC74A, CCL22, CCNH, CCNK, CD276, CD300LB, CD34, CD47, CD6, CD81, CD82, CDC42BPB, CDH22, CDH23, CDH5, CDK18, CDV3, CDYL, CEBPG, CELSR2, CEP164, CFAP144, CFL2, CHCHD6, CHDH, CHRNA3, CHST15, CHST2, CHST3, CIMAP2, CISH, CLIC5, CLIP4, CLK3, CLSTN3, CNIH3, CNOT1, COA1, COL15A1, COLQ, CORO1A, CORO2A, CORO2B, CORO7-PAM16, COX10, CP, CPEB1, CPM, CPNE2, CPNE5, CPNE9, CRABP2, CREB3L2, CSNK2A3, CST4, CST7, CTNNA1, CUBN, CXCR4, CXXC5, CYB5R3, CYB5R4, CYP19A1, CYP26A1, CYP8B1, CYSTM1, CYTL1, DAAM2, DAB2IP, DAD1, DAG1, DAGLA, DBI, DBN1, DCSTAMP, DENND11, DGCR8, DGKI, DGKZ, DHRS7, DMRTB1, DNAAF9, DNAH1, DNAH7, DNAI1, DNAJC3, DNAJC9, DNMT3A, DPY19L1, DPY19L2, DST, DTX1, DTX4, DUSP10, DYSF, EDARADD, EEIG1, EFCAB12, EHD3, EIF4E3, EIPR1, ELAVL4, ELK4, EML6, ENAM, ENHO, EPAS1, EPB41L1, EPB41L4B, EPG5, EPHB2, EPN2, ERAP1, ERFE, ERP44, ERVFRD-1, ESYT3, ETS1, ETV3, ETV5, EVX1, EXT1, FABP4, FABP6, FAM124B, FAM131B, FAM167A, FAM178B, FAM181A, FAM20A, FAM219A, FAR2, FBP1, FBXW7, FEM1B, FGD4, FGD5, FLNB, FLRT1, FLT1, FMN1, FN1, FNDC3B, FNDC5, FOXB1, FOXD2, FOXI1, FSTL4, FZD1, GAB4, GADL1, GAL, GALNT12, GALNT2, GAS2L3, GASK1A, GCLC, GCNT3, GDAP1, GEM, GFOD1, GFRA2, GGA2, GLI3, GMPR, GNPTG, GNRH2, GOLGA7B, GPD1, GPI, GPRIN3, GPT2, GPX3, GRAMD1B, GRAMD2A, GRAMD4, GRHPR, GRID1, GRIK1, GRIK4, GTF2IRD1, GUSB, GYPC, HAS3, HASPIN, HCRTR1, HDAC4, HECTD2, HEPACAM, HILPDA, HIVEP3, HJURP, HK1, HMGXB3, HOMER2, HPCAL1, HPGDS, HS6ST1, HSD3B7, HTRA1, HYCC2, ID3, IER5L, IFFO2, IFIT2, IGSF22, IGSF3, IL20RB, INHBB, IPPK, IQCK, IQSEC1, IRAG1, ITGB1BP1, ITGB4, ITGB5, ITGB6, ITPK1, ITPKB, ITPR2, ITSN1, ITSN2, KAT6A, KAZN, KBTBD13, KCNA10, KCNA2, KCNIP1, KCNIP3, KCNJ5, KCNK12, KCNK3, KCNMA1, KCP, KDF1, KIAA0232, KIF13A, KIF5B, KLF15, KLF4, KMT2E, KPNA6, KRT78, L1TD1, LAMP1, LAPTM5, LARP4B, LATS1, LBR, LDLRAP1, LGALSL, LGI2, LIMS2, LINGO1, LIPC, LIPG, LITAF, LLGL1, LMBRD1, LMCD1, LMO1, LOC728743, LPO, LRRC32, LRRC8A, LY75-CD302, LYPD1, LYPD2, LYSMD4, MAL, MAP3K20, MAP4K3, MAP7, MAPKAPK3, MAST2, MBNL1, MCTS2, MDGA1, MED13, MEGF9, MERTK, MGAT5, MGST2, MGST3, MICAL3, MICALL2, MINDY3, MINPP1, MME, MMS19, MPRIP, MRM1, MROH1, MRPL13, MRPL17, MRPS18A, MS4A4A, MTERF1, MTSS1, MUC2, MYL10, MYO15A, MYO5A, MYO7A, MYOF, NAA20, NANS, NAP1L4, NARS2, NAV2, NCEH1, NCMAP, NCS1, NDRG1, NDRG3, NDST1, NEB, NECAB3, NEFL, NES, NET1, NHSL1, NKAIN3, NLRC5, NOL8, NOS3, NPAS1, NPC1, NR2C2, NR5A2, NRIP1, NRIP2, NRP2, NRTN, NRXN2, NSMAF, NTM, NTRK1, NUDCD3, NUTM2A, NXNL2, OAT, OPTC, OSGIN1, OSTF1, OTOF, OTUD1, OXR1, PACRG, PAFAH2, PAK1IP1, PAK6, PARP11, PARP16, PCARE, PCBD1, PCDHGC5, PCNX1, PCSK5, PCSK7, PDE6G, PDK1, PDK2, PEF1, PEPD, PGAM2, PGBD5, PHC2, PHKB, PIK3C2B, PIK3R1, PITPNM2, PKDCC, PLA2G5, PLAC8, PLB1, PLCB4, PLIN4, PLXNA1, PML, PNLIPRP3, PNPLA3, PODXL, POU3F1, PPARG, PPARGC1B, PPP1R12B, PPP1R37, PPP2R2A, PPP6R3, PRADC1, PRCP, PRDM11, PRELID3A, PREP, PREX1, PRKAG2, PRKCH, PRM3, PRNP, PROM2, PRPF40A, PRR5, PRR5-ARHGAP8, PRR5L, PRRT3, PSPC1, PTGS1, PTPRE, RAB20, RAB5C, RAET1E, RAI1, RAP1GAP2, RAPH1, RARRES1, RASGEF1B, RASGRF1, RBMS1, RBPJ, RCVRN, RELT, RFX8, RGS3, RHOB, RILPL1, RIMOC1, RNF19A, RNF38, RPS6KA2, RPS6KL1, RRAGD, RRAS2, RREB1, RSL24D1, RTN4R, RUFY3, S100A13, S1PR3, SACK1C, SAMD4A, SARDH, SAXO4, SCARB2, SCD, SCHIP1, SCIN, SCN11A, SCN3B, SCOC, SDC1, SECISBP2L, SEH1L, SELENON, SEMA5B, SEMA6A, SERPINB6, SESN1, SETBP1, SETD3, SETMAR, SGMS1, SH3GLB1, SH3PXD2A, SH3RF1, SIGLEC15, SIL1, SKI, SKOR1, SLC14A2, SLC18A1, SLC18A2, SLC1A7, SLC22A23, SLC25A51, SLC26A4, SLC28A1, SLC29A3, SLC36A1, SLC45A3, SLC46A1, SLC4A1, SLC6A6, SLC6A7, SLC8A1, SLC8A3, SLC9A6, SLCO3A1, SMAD6, SMAD7, SMC6, SMCO4, SMIM20, SMLR1, SMOX, SNAI2, SNAP29, SNCG, SNX24, SNX33, SORT1, SPARC, SPATA12, SPATA13, SPATA6, SPDEF, SPECC1, SPEG, SPIDR, SPMIP3, SPOCK1, SPRED2, SQOR, SRL, SRPK2, SSBP2, SSR3, SSUH2, STAC2, STARD3, STBD1, STIM2, STK35, STON2, STX1B, SULT1A2, SUPT7L, SUSD4, SUSD5, SUV39H1, SYNGR1, SYNJ2, SYTL3, TAC4, TAOK1, TBC1D10A, TBC1D9B, TBL2, TCEA1, TCF12, TCP11, TDRD15, TEX2, TFEB, TGFB3, TGFBR1, THBS2, THEM4, TIMP3, TINAGL1, TIPE1, TLE1, TLE3, TLR5, TMCC1, TMEM131, TMEM18, TMEM184B, TMEM266, TMEM37, TMEM53, TMEM87B, TMIE, TMX1, TNFRSF19, TNFSF11, TNP1, TNS1, TOB1, TOM1L2, TOP1, TOPAZ1, TPCN2, TPM1, TRABD2A, TRAF1, TRAF5, TRAM2, TRIB2, TRIM14, TRIM46, TRIM54, TRIO, TRPS1, TSLIG3A, TSNARE1, TSPAN18, TTC39B, TUB, TUBA8, UBASH3B, UBE2E2, UBE2F, UBIAD1, UBQLN2, UBTD1, UCN3, UGGT1, UPP2, URI1, USP2, USP42, UTP25, VASN, VAV3, VEGFA, VPS26A, VSNL1, VWA8, WASF2, WDFY4, WFS1, WSCD2, YKT6, ZBTB7C, ZC3H7B, ZDHHC8, ZFAT, ZMAT3, ZMIZ1, ZMIZ2, ZNF143, ZNF414, ZNF496, ZNF827, ZSCAN20

Column: mmc7.xlsx-Table_S7-Unnamed_21
Genes (527): ABCA10, ACIN1, ACOT12, ACSF2, ADAR, ADCY9, ADORA2A, AGO2, AGPAT2, AHRR, AK2, AKT2, ALK, AMPD3, ANKDD1A, ANKS1A, AP2A2, AP3S2, APOL3, APRT, ARAP1, ARHGAP10, ARHGAP24, ARHGAP27, ARHGEF3, ARID1B, ARMH4, ASH2L, ATG101, ATG16L1, ATG16L2, ATP13A2, ATP1A1, ATP5PF, ATP7B, ATXN7L1, AVPI1, B3GNT5, BAP1, BAZ2A, BCAT1, BCL6, BICRAL, BLNK, BMAL1, BMERB1, BTN1A1, C10orf105, C11orf91, C11orf96, C1QTNF1, C1orf105, C1orf216, C20orf173, C2CD2, C6orf15, CAB39, CACNG4, CAMK1, CAPN1, CASTOR1, CASZ1, CBFB, CCDC81, CCL13, CCL3, CCND2, CCNG2, CCR2, CD2, CD276, CD28, CD40, CD93, CDC123, CDC42BPG, CDC42EP2, CDH1, CDK16, CDKL4, CDR2L, CEACAM3, CEBPA, CEBPB, CECR2, CES4A, CFAP184, CFAP251, CFAP73, CHN2, CIZ1, CKB, CLASRP, CLCN1, CLCN7, CLDN14, CLDN4, CLEC10A, CLEC4A, CLEC4D, CLEC4M, CLIC5, CLIC6, CMTM3, CNGA4, COL23A1, COPS4, COTL1, CPEB3, CREB3L1, CREB5, CSF1, CSF1R, CSF2, CSF2RB, CSF3, CSF3R, CSK, CSNK1E, CTHRC1, CTNNBIP1, CTSB, CTSH, CYB561A3, CYRIA, DAGLA, DAPK1, DAPK2, DENND2D, DHRS2, DIO1, DMPK, DMWD, DNAAF9, DNAJB6, DNAJC14, DNAJC17, DNASE1, DOCK4, DPYSL2, DPYSL5, DRC9, DUSP22, DYNC1H1, DYNC1LI1, EAF2, EDDM3B, EEPD1, EIF1AD, ELOVL7, ELP2, EMP2, ENG, ENTREP1, EQTN, EYA3, FA2H, FAIM2, FAM110A, FAM170A, FAM209B, FAM234B, FBXO6, FBXW11, FCHSD2, FCN1, FCRLB, FETUB, FGD2, FGF6, FGR, FHL2, FKBP15, FMO1, FRMD4B, FTCDNL1, FUCA2, FUZ, FZD2, GABRR3, GALNT6, GAREM2, GCNT1, GJB1, GLIPR2, GMPPB, GNB4, GPD1L, GPR107, GPR15, GPR171, GPR20, GPR68, GRAMD1A, GRAMD1B, GSAP, GSE1, GSG1, GSN, H2AZ2, HACD2, HCAR3, HCK, HCST, HDAC9, HIF1A, HK2, HK3, HLA-DPA1, HMOX1, HRH2, HSCB, HSD11B1, HSD17B3, HSPA12B, ICAM2, IER3, IFNL1, IGF2R, IGSF9B, IKZF4, IL16, IL17RA, IL19, IL1B, IL1RN, INAVA, INO80C, INPP5A, INTS3, IPCEF1, IRF1, IRF2BPL, IRF5, ITGA11, ITGB8, ITM2C, JAML, KANK1, KAT6B, KCNA2, KCNAB1, KCNC4, KCNJ11, KCNK10, KCNK16, KCNK5, KCNK9, KCNN4, KCTD4, KDM2B, KIF2C, KIF3C, KIF9, KMT2E, KRT5, KSR1, LATS2, LCP2, LCTL, LGALS9, LGMN, LIG3, LILRB1, LILRB4, LITAF, LRRC20, LRRK1, LRTM2, LSMEM1, LTA, LYN, LYRM1, LYST, LYZ, MAFF, MAMLD1, MAN1C1, MAN2A2, MAS1, MBP, MCAT, MCM4, MDM2, MED12L, MEP1A, MFNG, MGAT1, MINK1, MLH1, MOCOS, MPC1L, MRPL15, MRPL58, MRTFA, MSI2, MTHFD1, MTHFD2L, MTMR10, MTMR11, MUC13, MVB12B, MYL4, MYO18B, MYT1L, NAB2, NAMPT, NCAPH, NCOR2, NDST1, NDUFB9, NEDD4L, NEK6, NEUROD2, NFRKB, NFXL1, NHLH1, NIBAN2, NLRP3, NOL4L, NPFFR1, NPVF, NRROS, NSMAF, NUPR1, OR2B11, OTULINL, P2RY6, PACSIN2, PADI2, PAPLN, PAPOLB, PARL, PARP11, PDE4B, PDGFB, PDLIM7, PDXK, PFKFB3, PGLYRP4, PHF2, PHKG2, PHYKPL, PID1, PIK3CG, PIK3R6, PIP, PITPNA, PLA2G15, PLAT, PLB1, PLEKHA8, PLEKHM2, PLXND1, PMEPA1, POLR1B, POLR2E, PPCDC, PPIF, PRDM1, PRDM15, PRKAG2, PRKX, PRRX2, PRSS8, PSMB2, PTP4A3, PTPN9, RAB11FIP3, RAB15, RAB7B, RACGAP1, RAP1GAP, RASAL1, RASAL2, RELB, RFLNA, RGS10, RGS3, RHO, RHOF, RIN2, RIOX2, RNASE13, RNF144B, RNF19B, RNF24, RNF8, ROR2, RPS6KA2, RRP7A, RYBP, RYK, S100A3, S100A7A, SAC3D1, SACK1C, SART1, SAXO1, SBF2, SBK1, SBNO2, SELENON, SEMA7A, SERPINA1, SERPINE1, SESTD1, SF3B6, SFTPA2, SFXN1, SH2B2, SH2D4A, SH3PXD2B, SHF, SHISA5, SIAH3, SIGLECL1, SIPA1L3, SIRPG, SLAMF1, SLC10A1, SLC16A4, SLC25A30, SLC25A37, SLC25A45, SLC25A47, SLC25A48, SLC26A9, SLC29A3, SLC2A6, SLC2A9, SLC35F3, SLC38A6, SLC3A1, SLC43A2, SLC46A2, SLC6A6, SLC9A8, SMAP2, SMO, SMPD3, SNAP47, SNAPC4, SNX12, SNX8, SNX9, SOCS1, SPA17, SPATA24, SPATA6L, SPNS3, SPSB1, SRC, SRGAP1, SRGN, ST3GAL6, ST6GAL1, STAT5A, STAT6, STK10, STK32C, STMND1, STMP1, SULF2, SUN3, SUSD2, SV2B, SYK, TACC1, TBATA, TBC1D14, TBC1D2B, TCP11, TEX44, TFF3, THEMIS2, THOC1, TIMM21, TINF2, TJP2, TKFC, TLE3, TLR4, TMC5, TMEM128, TMOD2, TMPRSS13, TNFAIP8, TNFRSF6B, TOP1MT, TRAF1, TRAF2, TRAK1, TRIB2, TRIO, TRIT1, TRMO, TRPS1, TSPAN15, TSPYL1, TTC7A, TUBGCP4, TXLNB, UQCR11, USPL1, VANGL2, VASH1, VAV3, VCAN, VPS52, VPS53, WNK2, XIRP1, XYLT1, YWHAZ, ZBED1, ZBTB48, ZBTB7A, ZC3H4, ZCCHC2, ZFP36L1, ZGLP1, ZMIZ2, ZNF276, ZNF488, ZNF704, ZNRF2
